Paper: PMC2809092
Source: Rummagene, which extracts columns of genes from supplementary tables. Genes are given as human symbols even where the study used another organism, and not in the table's order.

Column: pone.0008822.s001.xls-Sheet1-Unnamed_1
Caption: sample according to the number of MS/MS spectra corresponding to each of the proteins (**Table S1**)  (0.05 MB XLS)  Click here for additional data file
Genes (156): CFI S100A9 CSF1R HPX CD14 PRDX2 C1QA MASP2 F10 SERPING1 IGFBP3 WNT6 ORM1 F12 IL31RA ITIH2 CRP GPX3 CP FGA VWF TLN1 C4BPA APOA2 C9 PGLYRP2 SAA2 MST1 APOL1 RBBP6 APOC2 NEFL SERPINF1 GPLD1 IFT122 LYZ DHX15 PROZ HABP2 F5 KNG1 HRG AFM ATRN APOC1 GC CDH5 APOC3 ITIH1 CFH LILRA3 BCHE CFHR2 EFEMP1 C1RL C3 VCL BLVRB RBP4 CLU APOE MASP1 APOD CFHR1 LTF ADAM12 SERPINC1 LGALS3BP CCNB1 C1S CFP APOF A1BG APOB PPBP LRG1 SERPIND1 PFN1 IGF2 L3MBTL3 ITIH3 C1R PRG2 ECM1 SELENOP FBLN1 PROS1 LCAT AZGP1 AHSG VTN TTR PGAP1 C8A C5 A2M FN1 CPN2 APCS C1QB LPA HPR SVEP1 F11 PAPPA BTD CLEC3B CFB CPB2 ICAM2 APOH THBS1 LUM C2 KLKB1 CD5L AGT GSN SAA4 ITIH4 APOA4 FCN3 ADGRV1 APOA1 F13B C8G TF PZP F2 C1QC FGB PPIA LZTS1 C6 PTGDS C7 CPN1 IGFALS C4B C8B S100A8 FGG ORM2 CFHR3 VCAM1 SERPINF2 SHBG PON1 LBP SAA1 AMBP COL13A1 PSG1 F9 FLNA FETUB
